Paper: PMC10973488
Source: Rummagene, which extracts columns of genes from supplementary tables. Genes are given as human symbols even where the study used another organism, and not in the table's order.

Column: 41420_2024_1927_MOESM4_ESM.xlsx-0049-GeneName
Genes (125): ABCC12, ADAR, AKAP9, ANXA2, ATP5F1A, BAIAP2, BCL9L, BRS3, BZW2, CASP14, CCDC150, CENPE, CHERP, CLDND1, CMYA5, COL15A1, COL6A5, CSTA, CTSH, DCD, DCTN1, DPYSL5, DRC7, DSG1, EAPP, EEIG1, ENO1, ETFA, FABP1, FASTKD1, FOLR2, GAPDH, GAS2L2, GOLGA4, GOPC, H4C8, HADHB, HSP90AA1, HSPA6, HSPA9, IFI16, IL22RA1, KCNMB3, KIAA0408, KIF3C, KRT1, LCA5L, LCN1, LDHA, LDHB, LRRC3B, LRRIQ4, LTA, LTF, LYZ, MACF1, MAPK13, MED16, MPDU1, MRPL48, MT-ATP8, MYH2, MYL1, MYO7B, N4BP2L2, NAP1L1, NAP1L3, NCAPD2, NCBP3, NFATC1, NMNAT1, NPAS3, NUCLEOLIN, NUP62, PATZ1, PC, PCK1, PIP, PKM, PLEKHH1, POLR3A, POTEI, PRDX1, PRKCB, PSMD11, PTTG1, PUM3, RAB18, RASD2, RBM17, RCVRN, RP1L1, RPL3, RPS16, RPS2, RPS4X, RPS5, RRP15, RTKN, S100A7A, S100A8, SERPINA1, SERPINB4, SH3TC1, SMG1, SPATA13, SPMIP4, SUDS3, SYT9, TBC1D4, TCEANC2, TIMP1, TMEM131, TP53, TPST1, TSPOAP1, TUBA1B, TUBB2B, TXN, U2AF1L4, UBB, UBR4, UNC79, VAV2, YWHAZ
